Paper: PMC2741135
Gene lists read by software from the paper's tables and supplementary files (Rummagene). Names were converted to human gene symbols, whatever the organism studied; row order is not kept.

Column: v1.xml-Table_3-Unnamed_0
Genes (7): BGLAP DMP1 IBSP MEPE MGP SPARC SPP1
